Paper: PMC10601763
Gene lists read by software from the paper's tables and supplementary files (Rummagene). Names were converted to human gene symbols, whatever the organism studied; row order is not kept.

Column: cro-2023-0016-0001-531134.nxml--Gene
Caption: transurethral resection of the prostate; the results of the variations found are described in **Table 1**  Observed variations by the FoundationOne CDx gene testBRCA2KEAP1TP53BRIP1CICMAP3K13MST1RSDHDTSC2
Genes (9): BRCA2 BRIP1 CIC KEAP1 MAP3K13 MST1R SDHD TP53 TSC2
